Paper: PMC7660922
Gene lists read by software from the paper's tables and supplementary files (Rummagene). Names were converted to human gene symbols, whatever the organism studied; row order is not kept.

Column: pgen.1009184.s001.xlsx-A-Table_S1_APC_subunits_and_co-activators_detected_by_mass_spectrometry_in_the_purification_products_shown_in_Figure_4A
Caption: spectrometry analysis revealed the presence of most APC/C subunits in the GFP-APC/C purification products (**S1 Table**)  APC subunits and co-activators detected by mass spectrometry in the purification products shown in Fig 4A.(XLSX)  Click here for additional data file
Genes (10): ANAPC10, ANAPC11, ANAPC13, ANAPC15, ANAPC16, ANAPC5, APC2, CDC16, CDC23, CDC27
